Paper: PMC10316602
Source: Rummagene, which extracts columns of genes from supplementary tables. Genes are given as human symbols even where the study used another organism, and not in the table's order.

Column: 12885_2023_11086_MOESM1_ESM.docx-1-Symbol
Caption: and synthesized by Guangzhou Geneseed Biotech Co., Ltd. siRNA sequences are shown in Table **S1**  Supplementary Material 1
Genes (6): DTYMK ASNS STMN1 TUBA1C DAP3 E2F3
